Paper: PMC8017237 (part 4 of 4)
Gene lists read by software from the paper's tables and supplementary files (Rummagene). Names were converted to human gene symbols, whatever the organism studied; row order is not kept.

Column: Data_Sheet_1.XLSX-JASPAR_TF_RRBS_comp_h-TF
Caption: for example a clearly significant enrichment for ESRRA binding motifs (∼2-fold, P = 4.8E-5) (**Supplementary Data Sheet 1**)  TFBS analysis for flanking regions of age dependent differentially methylated CpG dinucleotides  Click here for additional data file
Genes (394): FOXP3, TEAD2, ZNF143, TEAD3, CUX1, FOSL2, HES7, SREBF1, ISL2, NR4A1, ALX3, KLF5, GLI2, ERF, PRDM1, FOXC2, XBP1, PLAG1, DLX6, BARHL2, GLIS2, RORA, JDP2, MIXL1, FOXL1, TWIST1, BATF3, NKX3-2, NFATC3, FOXK2, NEUROD1, OLIG1, KLF16, NR3C1, ONECUT3, ERG, PRRX1, PAX5, ELF1, THAP1, ZNF740, ZNF263, PBX3, CREB3, E2F1, HESX1, MNX1, INSM1, DBP, ASCL1, FOXF2, TCF4, TP63, HOXC11, HOXC10, NFIL3, TBX1, E2F2, RFX2, GATA3, FOXP2, CREB3L1, POU1F1, MSX1, SOX4, MEIS2, LBX2, MAX, BACH2, TBX5, SP4, RUNX1, JUND, RELB, ESRRA, RXRB, IRF1, FOXA1, FOXO4, FEV, PROX1, CDX1, ELF4, ELK1, ZSCAN4, OLIG3, GATA6, SP8, EMX2, ETV4, EGR1, STAT3, EGR3, NFE2, POU4F3, VENTX, LHX6, LMX1B, FOXG1, LMX1A, GSC2, HSF2, CENPB, ZNF24, HOXB2, FOS, MYCN, PBX2, TCF7L2, KLF13, ZNF410, FOSL1, TBX19, TCF3, YY1, ZIC4, ZEB1, ONECUT1, NR2F1, NFYA, POU5F1, UNCX, E2F4, HLF, TFAP4, VAX2, NR2C2, MITF, ATF4, BHLHE41, HES5, TCF7L1, TBX4, GSX1, E2F6, ZBTB33, MEF2A, NFATC2, E2F8, FIGLA, DUX4, RAX, VSX2, CTCFL, IRF8, PDX1, ELK3, ETV1, TEF, HEY2, MSX2, MEOX1, GCM2, TEAD4, OTX1, PAX1, KLF14, POU5F1B, TBX2, NKX6-1, POU3F4, GLIS1, IRF9, EHF, ETV6, FOXD2, RUNX3, HNF1A, ATF7, BARX1, GLIS3, RHOXF1, CDX2, ZNF384, POU6F1, GABPA, RORB, ETV2, IRF5, E2F3, STAT1, NEUROD2, EVX2, TBR1, SIX1, TFDP1, CUX2, POU4F1, SP1, NFIX, TBX21, TBXT, TFAP2C, PAX4, NKX2-8, SRF, TGIF1, MAFK, TP73, HEY1, TFAP2B, KLF4, SOX8, LBX1, MLXIPL, NFKB1, HOXB3, ZNF282, ZBTB7A, NOTO, SPIB, MYB, ISX, HINFP, VSX1, IRF7, PITX3, HIC2, NEUROG2, TBX20, ESR1, FOXB1, HOXA5, SOX21, FLI1, BHLHE23, RFX3, IRF2, SP3, ELF5, EOMES, SHOX, CLOCK, FOXH1, GRHL2, GCM1, TFE3, REST, MLX, HOXB13, USF2, MAFG, IRF4, POU4F2, MEIS3, EN1, E2F7, VAX1, SOX15, FOXO3, POU6F2, NFIA, POU2F2, HOXA2, GATA5, FOXC1, RAX2, ELK4, EGR4, NFE2L2, BCL6B, NR1H4, DUXA, MEF2D, GATA2, TP53, NRF1, NKX2-3, PBX1, OLIG2, SRY, LHX9, NR4A2, SOX13, HOXA13, AR, KLF9, VDR, ETV5, RFX5, ZBTB18, PPARG, SREBF2, MEOX2, ID4, NHLH1, OTX2, PAX9, CEBPG, HNF4G, SP2, NFKB2, REL, SCRT1, ESR2, HNF1B, GRHL1, HSF1, NKX3-1, SCRT2, SPIC, TFEC, GSC, EGR2, BHLHE22, ZIC3, FOXP1, NFYB, HMBOX1, TEAD1, YY2, NR2F2, ESX1, GBX2, HOXC13, SPI1, SPDEF, MTF1, MAFF, MYC, MEF2C, TFAP2A, ZBTB7B, TGIF2, USF1, NR3C2, MYBL2, EN2, ETV3, CREB1, ZIC1, SIX2, ZBED1, DMRT3, IRF3, HIF1A, NKX6-2, ESRRB, SNAI2, HNF4A, MSC, SOX10, TFEB, RFX4, HOXD13, HSF4, LHX2, NFIC, MGA, FOXD1, TBX15, RBPJ, CEBPE, BSX, LEF1, HOXA10, MYBL1, GBX1, MEF2B, MEIS1, ELF3, ETS1, EBF1, SMAD3, GSX2, NRL, MXI1, SOX9, FOXI1, ZBTB7C, RORC, ONECUT2, RELA, RREB1, MNT, CEBPB, HOXD12, FOXO6, RUNX2, JUNB, CTCF, EMX1, CEBPA, CEBPD, RARA, JUN, RXRG, BHLHE40, EVX1, MYF6, PKNOX2, FOXK1, TFCP2, PKNOX1

Column: Table_13.XLSX-age-gene_symbol_alt_1
Caption: genes differentially expressed with age displayed a significantly changed methylation status over telencephalon development (**Supplementary Tables S13**)  RRBS output for CpG methylation in differentially expressed genes  Click here for additional data file
Genes (450): SMPDL3B, OSCP1, CAPN15, FKBP8, LIMA1, CDK3, NAPEPLD, NDUFA8, FIBIN, CDA, ADAM9, RAB33A, JMJD8, ARHGAP45, HPS1, RUNX3, PSMC2, P2RX3, KARS1, CPNE9, PDF, WDR90, FBXO39, RBM19, TTC36, CFAP57, CTSA, INTS7, ILK, ZNF593, EFCAB14, DNASE2B, PLTP, RILPL2, PPM1G, DHX58, SCAPER, RPS20, APRT, ZDHHC23, TWF2, COASY, CENATAC, SPRTN, POLR2E, SNX21, C1orf232, ASF1A, RNF166, NPTX2, SRA1, MCM4, GPD2, NDUFAB1, TBL2, TOMM20, CNPPD1, SSRP1, PHB2, TMEM52, PISD, FAXDC2, GRAMD1C, MRPS7, UBXN6, KIAA1549L, PIGP, MPP1, FAXC, SIX4, THBS3, TCEANC2, NDUFAF3, AR, HAPLN4, SNX17, PMPCB, INPP5A, MEX3A, TMEM222, SF3B4, VTI1B, RPUSD3, BRI3, VTN, LCMT1, TAF12, PNO1, MLXIPL, PAFAH1B2, HSCB, AP1M1, UROD, HMX2, BTBD6, KXD1, RABEPK, TMED3, EXOC8, NRBP1, PLEKHJ1, RCN2, IL17C, PHF13, NAXD, SNX33, SARM1, ZNRF1, C1QTNF6, RAB26, SAMD11, FBXO41, PSMD2, TRMT2B, PHLDB1, EMG1, TENT5B, FGF8, RPL12, HNRNPA0, HDGFL2, GRSF1, UBFD1, MUTYH, MTO1, SLC12A5, COA8, ERN2, MCF2L2, PCDHAC2, POLD2, PIDD1, KAT7, MT-ND3, WDR59, UBE2Q1, SYF2, RAB20, ADAMTS1, ARID3C, SEC31A, RNF207, VPS25, CSTF2, COG4, KLHL21, SLC43A3, MED19, ATRAID, DUSP8, SETD6, MIDN, SEC22B, CNNM1, NMT1, MYOC, PLBD2, SDF4, PAN2, RPL23A, SUPT7L, GFM2, CLEC16A, SLC38A10, PPP6C, ICMT, PIN4, TLCD3A, NTN3, PPM1M, CCDC137, SLC35B1, TMEM114, AGRP, STN1, DCLRE1B, FANCD2, PLEKHG5, CCDC191, AEBP1, NT5C3B, UBTD1, TRUB2, SLC30A3, MFF, GLB1L, EFNB1, SLC5A6, ADIPOR1, CAPZA1, METTL22, DCTN4, HCN2, TRIM63, HYPK, SLC26A11, FBXW4, SDK2, NIP7, INTS15, HID1, GPR180, ZBTB49, APC2, SCAMP2, MCM3AP, ENTPD8, VAC14, SNIP1, ATCAY, SLC9A6, WDR24, DPM1, SRR, CHRNB2, PAXBP1, ENOPH1, CDH23, TUBG1, PIF1, INSM1, OPHN1, EIF4E1B, TM9SF2, P3H4, GMPPA, LDLRAP1, HPSE2, KAT2A, MPI, SERPING1, ADD2, STK11, GLRX2, CNTNAP1, POLR1C, MTSS2, ZCCHC10, CDC123, MCM9, SYT8, HMCES, MPL, COA7, OCRL, PDLIM7, KLHL10, SRD5A1, CBFA2T3, FAAH2, SH3RF2, ZC3H18, IMMT, SMCR8, NUDT5, APBB3, POFUT2, SENP1, MAPRE3, TM2D2, MORN4, NPFFR1, MYOT, DDX54, GNL2, CENPN, FGFR1, MRPL35, SLC8B1, FKBP10, HPDL, LZIC, ZBTB48, AAMP, RAB22A, TOE1, SF3B3, SCNN1A, POLRMT, FAM3B, SNUPN, PDCD10, AIP, SMG6, TAF5, ZNF385C, NAGA, CUTC, PPP1R3D, RFLNB, B3GNT5, CALB2, NDUFS7, CBX3, LRRC41, TMEM109, CCNE1, CLP1, TRIM46, MLX, SGSH, CHMP1A, TAFA5, CDCA8, PLPPR3, RETSAT, ZNF142, GDAP1L1, EEF2, TM6SF2, BTBD17, PPL, CIB1, ANGPTL4, NDUFV1, SF3A2, SRRD, WDR6, GLUL, NUP160, EXOC3L1, SMDT1, ADAM8, NLE1, SCPEP1, ADPRH, CALR, TNPO1, LIMD2, THAP9, THG1L, MEX3D, LIN28B, ANTKMT, CHAF1A, B3GALT6, RPLP2, MRPL38, COQ4, CHCHD2, TCERG1, NPLOC4, GALNS, HNRNPA2B1, CERS2, LAMA3, VCF2, VSTM2L, MIP, VPS45, AFMID, TBP, DHTKD1, POPDC3, MED12, ANKZF1, GPRC5C, IFITM10, BRPF1, TAF7, METTL26, EARS2, DCAKD, DTX3L, CPSF3, SYNGR2, C2CD4C, VPS26C, VAMP1, CA6, NUDC, AKAP7, RAB34, PGP, RPA2, MPC2, MCRIP2, FAF2, LRRC20, NPHP4, SERINC4, SYNM, CADM1, PRPF3, NUDT16L1, GNG7, TYW2, DEAF1, TRIM67, CUEDC1, PRPF19, TIMM10, DPH2, BUB3, ERCC6L, HCRT, MIS12, RALGAPA2, TAS1R1, VPS36, MACO1, COG7, BORCS8, RERE, ACOT7, HDDC3, THOC3, NALF2, POLE4, SPOCK2, PKD1, GEMIN6, ST7L, NME6, ANKRD29, ITGB1BP1, RPL10A, SRPX2, DHX36, LRWD1, VANGL2, SYN2, PLXNA1, HK2, MAB21L2, BCAR1, CLTB, CYBA, HNRNPDL, IFITM5, CDT1, ASPG, CRYBA4, WNT1, FGF22, MORN5, GPATCH3, ENG, ST6GALNAC4, B3GNT4, TMEM25, UBAP2, EMC6, ALKBH4, CBARP, BACE2, C2CD3, VMA12, DTL, IGFALS

Column: Table_13.XLSX-age-gene_symbol_alt_2
Genes (69): TAS1R1, VPS25, MRPS7, DOC2B, NR0B2, IGFALS, ATP6V0A1, NDUFAB1, RPLP2, NDUFS7, OCRL, ELMOD3, NUDT5, TLCD3A, NPLOC4, TMEM25, APC2, TUBG1, EIF4EBP2, ZBTB48, MT-ND3, CBARP, RPS28, CENATAC, HCRT, PDF, AGRP, CNTNAP1, CCNG2, ERCC6L, ZC3H18, POLD2, JMJD8, VANGL2, LDLRAP1, GPD2, YBEY, CCDC137, VCF2, COASY, RNF166, SENP1, EARS2, DCLRE1B, TTC36, MCM3AP, HK2, STN1, RFLNB, UBFD1, ARHGAP45, ARCN1, RUNX3, PLEKHG5, PHLDB1, MIDN, MCRIP1, STK11, HNRNPA0, POLR2E, PPP1R27, GPRC5C, SF3B3, NLE1, CDC123, MLX, RNF207, GEMIN6, MYOT

Column: Table_13.XLSX-age-gene_symbol_alt_3
Genes (16): TMEM25, CENATAC, TTC36, PPP1R27, RFLNB, UPF3B, STN1, TLCD3A, COASY, IFT46, VPS25, MLX, MCRIP1, VANGL2, ARHGAP45, POLR2E

Column: Table_13.XLSX-1dph-gene_symbol
Genes (76): CCDC47, NPR2, IFITM10, NEU4, GDA, MARVELD2, MRPL17, SGTB, SCUBE2, POLR1E, LVRN, NT5C3B, BRAT1, PRXL2C, SLC49A3, NTRK2, TRIM14, POLR2H, BFSP2, HK2, BTG1, AGXT2, ARHGAP45, RGP1, TPM2, RIMOC1, SPG7, TBL2, KLF4, ISOC1, CIB1, SLC32A1, MLXIPL, GRIP2, KLHL10, DIS3L, GRIN3A, DDIT4, LRRC45, SNIP1, REXO1, MAMDC2, KDM5B, LOX, CABP1, FASTK, TLE4, RPL13A, SYT8, LRRC75A, CDH23, TFAP2B, CHSY3, NPR3, SLC27A6, C2CD4C, PREPL, PARP8, SNUPN, GADD45G, SNX33, CARNMT1, GNL2, YJU2, SLC7A3, POLR2E, ABHD17A, CEP78, H2AZ1, DGKQ, HTR1A, PRPF3, TBC1D2, GDNF, SKP2, FXN

Column: Table_13.XLSX-1dph-gene_symbol_alt_1
Genes (19): HK2, SYT8, GFM2, SNIP1, MLXIPL, IFITM10, CIB1, SNUPN, GNL2, KLHL10, C2CD4C, POLR2E, CDH23, SNX33, NT5C3B, UBAP2, TBL2, ARHGAP45, PRPF3

Column: Table_13.XLSX-20dph-gene_symbol
Genes (55): AGXT2, SKP2, DIS3L, MRPL17, PCDHGC3, SNX33, SLC27A6, DCAF12, TNPO1, INKA1, TRIM14, PRXL2C, FIBIN, SLC8B1, MAPRE3, PACS2, GADD45G, WNT7A, GRIN3A, GIPC2, RGP1, SLC49A3, SGTB, TBC1D2, ARL4C, CARNMT1, LVRN, LOX, RARRES1, MAMDC2, RIMOC1, AMH, POLR1E, SNUPN, SCP2, CEP78, DCX, PLBD2, BCL11B, PARP8, NPR2, ABI2, SLC30A3, TPM2, VAMP4, FXN, THSD4, SDC3, CTSK, SCAMP3, BICDL1, CDH2, KLF4, ISOC1, NRXN1

Column: Table_13.XLSX-20dph-gene_symbol_alt_1
Genes (15): PLBD2, FIBIN, MYOC, MAPRE3, UBAP2, SLC8B1, SNX33, COA7, RBM19, TNPO1, GFM2, SLC30A3, SNUPN, SEC22B, DDX54

Column: Table_13.XLSX-65dph-gene_symbol
Genes (66): TUBB6, DGKQ, DCAF12, GIPC2, SPG7, FRMD3, TMEM52, NPR2, TPM2, ISOC1, PRXL2C, TLE4, PDGFRB, NTRK2, RPLP2, THAP9, CALCB, RGP1, GRIN3A, VIM, TIPE3, FGF10, GDA, LVRN, FIBIN, FXN, AGXT2, TBC1D22A, SLC27A6, MYC, CEP78, ANXA5, YDJC, HCN1, LOX, MLXIPL, SGTB, SCAMP3, SLC49A3, MRPL17, HPS5, PARP8, NOTUM, MAMDC2, SEC31A, ABHD17A, POLR1E, TNPO1, ZNHIT6, SCP2, CARNMT1, RIMOC1, STK10, KLHL10, LYSMD4, SKP2, MRPS12, MND1, TBL2, TBC1D2, DIS3L, RARRES1, GDNF, OSCP1, NT5C3B, KLF4

Column: Table_13.XLSX-65dph-gene_symbol_alt_1
Genes (15): TMEM52, RPLP2, MLXIPL, CFAP57, COA7, FIBIN, GFM2, TNPO1, SEC31A, KLHL10, THAP9, UBAP2, TBL2, NT5C3B, OSCP1

Column: Table_13.XLSX-adult-gene_symbol
Genes (25): VCF2, GPRC5C, IRF8, ELMOD1, C1QTNF6, PPL, CLP1, TBC1D2, RGP1, MPEG1, NPLOC4, GRTP1, GRIN3A, ANGPT4, CEP78, MRPL17, HDHD3, SERPING1, FXN, UROD, CPLX3, MRPS12, STAT1, OASL, CCDC137

Column: Table_13.XLSX-adult-gene_symbol_alt_1
Genes (11): UBAP2, SERPING1, PPL, GFM2, CLP1, VCF2, UROD, NPLOC4, CCDC137, GPRC5C, C1QTNF6

Column: Table_12.XLSX-age-gene_symbol; Table_12.XLSX-sex_1dph-gene_symbol; Table_12.XLSX-sex_20dph-gene_symbol; Table_12.XLSX-sex_65dph-gene_symbol; Table_12.XLSX-sex_adult-gene_symbol
Caption: the contrast of sex at 1, 20, and 65 dph and adult age, respectively, **Supplementary Table S12**  Full output for the RRBS analysis for non-CpG (CpH) methylation  Click here for additional data file
Genes (848): PTPRU, ZC3H11A, AP3S2, HES1, MEGF11, P3H4, PAK5, GATAD2A, KANK4, TCF12, TP63, RHOG, RAB25, BUD23, OSTM1, CCDC157, TMEM163, DRC7, DNAJC27, COA3, CD40, GATA5, SORD, GPN1, SSRP1, SIX2, GSS, MC1R, CEBPA, EHBP1, GNAO1, TNR, FRMD5, NKX2-4, HSPB8, PISD, CEP131, SLC52A3, SPOCK2, ACSF3, NAPEPLD, UBAP2, SNRPG, MKNK2, PNN, ABI2, HAND2, LHX2, PPDPF, RPL13A, SOX3, ACBD6, MN1, DLX1, COL12A1, NHEJ1, NEFL, JMJD8, SFRP1, ORMDL3, FOXJ1, PARS2, SIKE1, ANKRD9, UBFD1, CCDC122, MED30, PSMD5, SLC25A1, MAP2K3, WDR6, DBN1, R3HDM4, SACK1G, AK5, IGDCC3, NAPB, CELSR3, LMO2, FOXI2, HSPA4, HIP1, CRTAC1, RGS11, TCF25, FOXL1, DRGX, HSD11B1, RPS8, KL, PIGC, FOXF2, RPH3A, SDK2, STIM1, GALNT14, PAN2, POLR1E, HVCN1, CEBPB, MAPK8IP2, GOLGA1, PKP3, SLC61A1, FKBP10, KCNN1, CPNE9, FMOD, CTH, FSCN2, SLC5A11, TCERG1, CNMD, EMX2, TPD52L2, NECAB3, EIF4EBP1, POLR1B, NUP160, GJD3, MEX3D, VAV2, USP36, CD93, DMD, TBX5, ASH2L, DDIT4, TOPORS, SLC49A3, CPN1, GUK1, HDAC7, CLP1, FGF3, FERD3L, ZBTB48, GATA2, RRP7A, FOXB1, POLR2E, OXTR, WIPF2, MIP, CYTIP, HAPLN3, GDF11, HCRT, BARHL2, SATB2, SOS1, PLXNA2, MAB21L2, SF3A2, TRIM39, CRLF1, NRBP1, NKX2-3, IMPDH2, RAB8A, PRKD1, YY1, RCN2, DYNLT2, ZCCHC24, DAB2IP, PLEKHG5, GALNT5, UBASH3B, ASPSCR1, SLC38A10, BATF3, APBB3, NHLH2, RUNX1, B3GNT4, NLGN3, POLE4, RNF8, ENO4, LCMT1, CCT3, ONECUT1, FOXF1, ZNF385C, NFIC, UBTF, DPH2, P4HA2, ALX4, NMT1, NUDT3, PRKN, MCF2, ZPR1, NR2E1, ELMOD3, YJU2, RASGRF1, EPC2, CALN1, EXOC6B, MEIS2, UBE3A, DOT1L, UBE2Q1, REM1, TRIM54, ELAPOR1, MAPRE3, VBP1, SHE, SLC32A1, TMEM266, MED24, EBF3, WWC1, DAP3, MAB21L4, KRAS, B3GNT5, SOCS2, MRPS12, SLIT1, NR4A1, PCBP2, LHX1, USP2, PCDH19, GRAMD1C, SLC4A3, GRK2, CELA1, PLCG1, GPATCH1, ARFGEF2, AK4, ASB10, SRP68, CDA, TICAM1, TNRC6A, DNMBP, STAT1, SEC31A, DCTN6, ATRAID, REXO1, SH2B3, GNA12, PAX5, FGF1, ANGPT4, DGKG, RPS20, CHEK1, NET1, RIPK4, JAK3, OBSL1, ASPG, COL8A1, TCF15, MTNR1B, GATA4, ASIC1, CNP, MAFB, PHLDA3, NHERF2, ANKRD66, NIPSNAP1, BTC, FLNB, TPP1, NECAP1, IKBKB, EN2, DGKZ, SLC39A11, ABTB1, DCTN4, SHCBP1, SYT12, ARAP1, VPS25, ATP2B4, XPO5, PDE7B, HMGCL, RNF220, PDGFD, PIGP, KPNB1, HSD17B10, RAB26, MSI2, CAD, CAMTA1, SCD, UTP4, ENTPD8, HNRNPA2B1, NOB1, ERMARD, PID1, SLITRK5, GALNT7, NDUFAB1, CORO6, PCDHB3, EBF2, FOXO3, TMTC4, POLR3E, IFITM10, TEX264, KSR2, ITGA9, MSS51, EXD2, RPL35A, EIF4G3, CNTD1, SCRIB, UNC5A, PNMT, VCF2, ARX, LHX3, BARX1, LRWD1, PDGFRB, SLC5A6, CITED4, ST6GALNAC4, MEGF6, BIN3, FGFR1, SLC4A11, ITPRIPL2, CCDC124, FEM1B, WHRN, CLEC19A, DCAF5, NR5A2, MYF6, SLC27A4, TBX22, SCUBE3, AGO4, CDCA7, RASL10B, AMH, LDLRAP1, MRPL43, NME3, POLR2L, PHF2, FURIN, LIF, ZNF593, OSBP2, ADRA2A, SOX8, PIGK, PLPBP, ADAMTS10, NUP62, FBXO41, SPDEF, SCAMP2, CPAMD8, EFNB1, ERI3, SLCO5A1, RIMBP2, MYOCD, FOXO1, CHST13, PDLIM7, LAMP5, KLF8, SHROOM3, TRIM45, CACNA1B, DCX, PTGS1, TSTD2, BUB3, CCDC102A, ERN2, NEUROD4, TLX3, SEMA3F, STARD3, QSOX1, WNT1, P2RY6, NEUROD2, MIDN, TLX1, CAPN1, C1QL2, AGRP, SLC16A6, UBTD1, KLHL11, HCLS1, THAP4, EMC6, RPLP2, ADGRA2, DSCAML1, DTNBP1, GM2A, SLC25A48, TAF7, PSMC3IP, LIMD2, FGF9, MATN1, KLHDC1, PDF, BORCS8, INKA1, TMEM132D, ADGRD1, RPL29, LHX9, CCNL2, CADM1, TMEM51, RB1, SFN, RPS15A, RANBP3, AKR1D1, ONECUT2, BSPRY, CACNG4, TAC1, ABHD12, CENATAC, ZNF710, LRRC10B, GRIN3B, SMAD3, LIN28A, OPHN1, TRMT61B, LCMT2, TAS1R1, UCK1, WDR73, HIC1, NEGR1, MAST3, DLX5, ATP5F1B, CACNA1H, PSD, JMJD6, FEZF2, E2F4, SHISA6, BRI3BP, ISL2, RBPMS, LYPLA2, FOXC2, SFRP5, LEF1, PLEC, PITX1, UBE2O, APEH, SBDS, IGFBP3, SLX9, TMEM37, ADAM9, KIF18A, WDR26, HNRNPDL, CASKIN2, SLC37A4, NKX6-1, FEZ1, BMP2, FSTL1, CBX8, ADORA2B, RNF166, USE1, NKX6-3, STK32C, WDR7, SMARCB1, ZNF821, GALNT18, WTIP, ECEL1, FOS, BRD7, TATDN1, SOCS3, NOS1, SLC26A9, PSMF1, DMRT3, TRAF3IP3, TM6SF2, S100A4, C1orf232, KIF12, CCDC137, HLX, TCIRG1, ATG7, FHIP1B, TSPAN6, AUTS2, DTL, TRIM46, WNT7B, GPD1, DNM2, SNTA1, RAB34, MPEG1, RBL1, ADD2, FBXO47, PLTP, MAPK8IP1, FGF22, DALRD3, RASSF8, MCRIP2, INTS15, ASS1, RFLNA, ADAM23, CFAP57, SIK3, MDN1, NAGLU, EDEM2, PYM1, GNG7, CDT1, EIF1AX, GABRA1, SYT8, HEY2, UNCX, OASL, KLF4, TAGLN, DUSP23, WNT5A, DLL4, RASSF1, NR2F6, QPCT, INHBC, RPL23A, C2CD4C, ST3GAL2, VGLL2, GSX1, MYC, MTSS2, SRMS, C1orf21, TUBG1, CCDC191, XKR8, PHETA1, TPPP3, VTN, FLI1, FMNL3, HAPLN4, FASTK, KCNB1, DNAJC12, DENND2D, VANGL2, CSTF2, VSTM2L, NEUROG3, ANKRD13D, FDXR, POPDC3, RRP8, ZIC3, FAT2, NKX6-2, COL13A1, LBH, H1-0, ACOT7, RPL35, MYO1A, RPS6KB2, ZNF276, MKX, TKFC, GNRHR, PIANP, BTBD17, NAA40, AIP, RTCA, SDF2L1, SRRM4, IGSF9B, CWC25, RBP5, CNTNAP1, DLGAP4, FAXDC2, SHISA9, RAD54L2, FUCA1, PRMT1, AGA, PRDM14, SRPX2, B3GAT2, ARL2BP, PBX3, MEX3A, XRN1, P4HTM, FSCN1, ZNF423, AGBL5, C1QL3, SEMA4B, CMTM3, TCF21, HNF1B, MFAP2, CPLX3, TFAP2E, HS3ST4, VWC2L, ADGRD2, CRYBB3, TRPV4, TP73, EIF4G1, TBR1, WNT2, SH3RF2, P4HB, ASCL2, ASIC4, CAMK2A, SCN4A, PITPNM1, RPL26, CDX2, PAX3, LRIT2, NUDCD3, GIPC2, KCTD16, NSUN5, RAP1GAP2, PAX2, ST8SIA2, NPRL2, GRIFIN, SMG6, GALNS, SLC30A3, HELT, USP13, VMA12, NHP2, NALF2, FOXL2, GPR157, INPP5A, SUGP2, SOX5, ZFHX3, KIAA2013, CDK3, PDRG1, FDPS, HELZ2, ADAM15, EMC8, NAAA, LTF, RNF223, FEM1A, SRA1, FLNC, SUSD3, HK2, HPSE2, TOR3A, MRPS26, LIMK1, PHF13, LHX6, HCN4, ALKBH4, LGR6, CFAP70, HDHD3, WT1, CERS6, SLC12A5, RFLNB, SMTNL2, BAX, ARF6, GPD2, ERP29, MCF2L2, DTX3L, POLRMT, COL9A1, NPLOC4, SNRNP40, SP1, MFAP1, EIF2A, C17orf58, RASAL1, CLRN1, SNAI1, ANKRD13B, PAX6, DYNC1I1, PLA2G12B, TMED3, ILF3, DHX58, ESS2, TMEM184A, ZIC1, TARBP2, TBX20, ABR, GIT1, ECI1, CBX4, REEP6, CARS1, PPM1G, TPD52, SHISA2, SLC7A5, OVOL2, ALB, KXD1, GABRG3, GJB3, CRB2, SLC43A3, ELL, SERPING1, CDC42SE1, PROK2, TSPAN2, SFMBT2, IKBKE, SOX9, RHOB, ZFAND2B, VAX1, NAA80, IFI30, TCERG1L, XBP1, ETS1, ASB6, MAPT, MKRN2, SCAPER, RPS6KA1, RIF1, NR5A1, RPL37A, SEZ6, GJD2, FUNDC1, CLCF1, FRA10AC1, PAX9, PSMD4, BLOC1S6, P2RX3, KCNS1, GALR1, DCAKD, FLT1, BCL11A, TERF2, ZAR1L, PRSS57, NAGPA, POLR2H, GDF7, COPE, SNRPB, ONECUT3, ZC3H12A, TRAPPC3, MBNL1, FBLN7, HEYL, MSL1, CRYBA4, SLC38A2, TMEM222, STAMBP, SYT7, MRPS2, CDC6, INPP5J, ZC3H18, STARD8, HBEGF, CELSR2, SLC23A1, NEU4, DPYSL5, DIS3L, S100A1, PALM, CYGB, SLC13A3, MST1R, PPL, CNTF, FNDC4, SDC3, SKI

Column: Table_12.XLSX-age-gene_symbol_alt_1; Table_12.XLSX-sex_1dph-gene_symbol_alt_1; Table_12.XLSX-sex_20dph-gene_symbol_alt_1; Table_12.XLSX-sex_65dph-gene_symbol_alt_1; Table_12.XLSX-sex_adult-gene_symbol_alt_1
Caption: the contrast of sex at 1, 20, and 65 dph and adult age, respectively, **Supplementary Table S12**  Full output for the RRBS analysis for non-CpG (CpH) methylation  Click here for additional data file
Genes (195): FBXO41, KPNB1, NRBP1, PAN2, FKBP10, LRRC58, ERMARD, ATRAID, GFM2, APBB3, CD40, CIB1, RAB34, SRRD, TIMM10, KLHL30, SSRP1, METTL23, PGS1, TM6SF2, SYT8, AIP, AGRP, PSMC2, P3H4, BTBD17, TCERG1, LRWD1, SLC8B1, AARS2, POLE4, RFLNB, SRA1, CHRNB2, GALNS, DYNLT2, TYW2, CHCHD2, GPD2, RALGAPA2, ANKS1A, OCRL, INTS7, ZBTB48, NDUFAB1, HPSE2, ADAM8, MED19, COASY, MLX, GPATCH3, DTX3L, FGFR1, SDK2, HK2, TMEM52, P2RX3, MCM4, PLEKHG5, SARM1, METTL26, FUNDC2, ADD2, ECI1, ARHGAP17, ZNF385C, SLC30A3, JAG1, SF3B4, CNTNAP1, STK11, NPLOC4, EXOC3L1, MGRN1, INTS15, ZCCHC10, GRXCR2, PSME3IP1, LIN28B, PIN4, TWNK, MAPRE3, PHLDB1, KIAA1549L, ZNF593, CERS2, MACO1, NPHP4, MYO18B, VAC14, ALKBH4, SH3RF2, DCAKD, ERN2, CBX3, HAPLN4, HPDL, COA3, FAAH2, NDUFV1, NDUFB2, VPS25, HPS1, MIP, IL17C, OPHN1, IFITM10, CADM1, SFN, FKBP8, CLP1, DHX58, C1orf232, ENG, CDT1, WDR43, SLC9A6, NCBP1, NUDT16L1, RCN2, CUTC, BORCS8, ENTPD8, RPL23A, INPP5A, NDUFS7, MPI, TRAF3IP3, TMEM222, KAT2A, HOXD9, MT-ND3, TAS1R1, CCDC191, FGF22, GPX6, ICMT, ST6GALNAC4, MEX3D, SRPX2, CYB561D2, MAB21L2, HYAL3, CCDC137, TMED3, VMA12, OSCP1, HNRNPLL, HSD11B1, SLC12A5, UBFD1, TAX1BP3, MIDN, EFNB1, GNG7, CNTD1, SPOCK2, ACOT8, DPH2, VPS26C, ACOT7, CLEC16A, C2CD4C, PKD1, THBS3, SAMD11, LCMT2, KLHL21, MCF2L2, NMT1, ZC3H18, HSD17B10, LIPH, LTF, THAP9, PPM1G, TRAPPC6B, IGFALS, POLRMT, SNX21, ENOPH1, CENATAC, VSTM2L, ADAM9, VCF2, PPL, CRYBA4, TUBG1, PLEKHJ1, NALF2, TSPAN6, DBNL, POLR2E, DDB1, TENT5B

Column: Table_12.XLSX-age-gene_symbol_alt_2; Table_12.XLSX-sex_1dph-gene_symbol_alt_2; Table_12.XLSX-sex_20dph-gene_symbol_alt_2; Table_12.XLSX-sex_65dph-gene_symbol_alt_2; Table_12.XLSX-sex_adult-gene_symbol_alt_2
Caption: the contrast of sex at 1, 20, and 65 dph and adult age, respectively, **Supplementary Table S12**  Full output for the RRBS analysis for non-CpG (CpH) methylation  Click here for additional data file
Genes (31): CNTNAP1, TRAF3IP3, PLEKHG5, POLR2E, GPD2, CENATAC, ACOT8, JMJD8, HSD11B1, EARS2, TUBG1, RPL39, ERCC6L, MIDN, AP1M1, PHLDB1, LTF, CCDC137, RPLP2, KPNB1, TAS1R1, COASY, NLE1, CBARP, MT-ND3, APC2, VCF2, ZC3H18, VPS25, ZBTB48, HCRT

Column: Table_12.XLSX-age-gene_symbol_alt_3; Table_12.XLSX-sex_1dph-gene_symbol_alt_3; Table_12.XLSX-sex_20dph-gene_symbol_alt_3; Table_12.XLSX-sex_65dph-gene_symbol_alt_3; Table_12.XLSX-sex_adult-gene_symbol_alt_3; and 1 more
Caption: the contrast of sex at 1, 20, and 65 dph and adult age, respectively, **Supplementary Table S12**  Full output for the RRBS analysis for non-CpG (CpH) methylation  Click here for additional data file
Genes (6): MT-ND3, VANGL2, COASY, MLX, VPS25, POLR2E

Column: Table_14.XLSX-age-gene_symbol_alt_1
Caption: with age displayed a significantly changed methylation status over telencephalon development (Supplementary Tables S13, **S14**)  RRBS output for non-CpG (CpH) methylation in differentially expressed genes  Click here for additional data file
Genes (168): SLC9A6, TYW2, ZCCHC10, AIP, VAC14, RALGAPA2, FUNDC2, SH3RF2, NUDT16L1, OSCP1, CLP1, HYAL3, TM6SF2, P2RX3, HK2, NDUFS7, CHRNB2, NDUFB2, NPLOC4, SDK2, SLC12A5, VPS26C, PSMC2, CDT1, SNX21, PKD1, MIDN, HPDL, TWNK, EXOC3L1, INTS7, RPL23A, ADAM8, CADM1, MT-ND3, KLHL21, RAB34, C2CD4C, ACOT7, VPS25, CCDC191, TCERG1, BORCS8, MIP, WDR43, NALF2, SF3B4, SARM1, KIAA1549L, FAAH2, SRRD, SSRP1, COASY, NDUFAB1, HPSE2, IL17C, MYO18B, TAX1BP3, ZC3H18, THAP9, SAMD11, ARHGAP17, ATRAID, CRYBA4, HPS1, MLX, CERS2, PLEKHG5, STK11, APBB3, CUTC, NPHP4, ZBTB48, DPH2, ALKBH4, NDUFV1, JAG1, POLE4, VCF2, GPD2, ENG, GALNS, C1orf232, GFM2, MPI, FKBP8, TRAPPC6B, CNTNAP1, IFITM10, PHLDB1, NMT1, THBS3, ADAM9, TSPAN6, ZNF593, MCF2L2, PPL, POLR2E, MEX3D, FKBP10, ZNF385C, BTBD17, LIN28B, ICMT, KPNB1, OPHN1, DTX3L, TIMM10, ERN2, HAPLN4, RCN2, SYT8, SLC30A3, SLC8B1, ENTPD8, CIB1, EFNB1, NRBP1, LCMT2, PPM1G, AGRP, MED19, LIPH, CENATAC, P3H4, VMA12, MCM4, TUBG1, SRPX2, NCBP1, INTS15, LRRC58, UBFD1, SPOCK2, OCRL, TAS1R1, ENOPH1, IGFALS, POLRMT, VSTM2L, PAN2, METTL26, PLEKHJ1, TMEM52, FBXO41, CCDC137, DCAKD, KAT2A, PIN4, CLEC16A, GPATCH3, RFLNB, LRWD1, PSME3IP1, MAPRE3, MACO1, INPP5A, TMED3, CHCHD2, CBX3, FGFR1, DHX58, FGF22, GNG7, MAB21L2, SRA1, TENT5B, ADD2

Column: Table_14.XLSX-age-gene_symbol_alt_2
Genes (27): ERCC6L, ZBTB48, GPD2, TUBG1, MIDN, CBARP, APC2, COASY, KPNB1, VPS25, AP1M1, EARS2, HCRT, POLR2E, MT-ND3, NLE1, CNTNAP1, RPLP2, JMJD8, PHLDB1, RPL39, TAS1R1, PLEKHG5, CENATAC, VCF2, CCDC137, ZC3H18

Column: Table_14.XLSX-1dph-gene_symbol
Genes (22): KLF4, SLC49A3, TOPORS, RPL13A, REXO1, HK2, SLC32A1, POLR2H, C2CD4C, FASTK, NEU4, POLR1E, TSTD2, POLR2E, DDIT4, DIS3L, UBAP2, SYT8, YJU2, PIGK, IFITM10, KPNB1

Column: Table_14.XLSX-1dph-gene_symbol_alt_1
Genes (9): C2CD4C, POLR2E, GFM2, KPNB1, HK2, IFITM10, CIB1, SYT8, NCBP1

Column: Table_14.XLSX-20dph-gene_symbol
Genes (15): TOPORS, INKA1, DIS3L, SLC30A3, KLF4, ABI2, SLC49A3, GIPC2, AMH, DCX, SDC3, TSTD2, MAPRE3, POLR1E, UBAP2

Column: Table_14.XLSX-20dph-gene_symbol_alt_1
Genes (5): GFM2, MAPRE3, SLC30A3, SLC8B1, NCBP1

Column: Table_14.XLSX-65dph-gene_symbol
Genes (14): TOPORS, SLC49A3, POLR1E, UBAP2, MRPS12, TSTD2, SEC31A, GIPC2, PIGK, MYC, CFAP57, PDGFRB, KLF4, DIS3L

Column: Table_14.XLSX-65dph-gene_symbol_alt_1
Genes (5): NCBP1, TMEM52, OSCP1, GFM2, THAP9

Column: Table_14.XLSX-adult-gene_symbol
Genes (14): MRPS12, ANGPT4, VCF2, MPEG1, CCDC137, OASL, UBAP2, SERPING1, CPLX3, TOPORS, HDHD3, PPL, NPLOC4, STAT1

Column: Table_14.XLSX-adult-gene_symbol_alt_1
Genes (5): PPL, GFM2, CCDC137, VCF2, CLP1

Column: Table_6.XLSX-Age_RNAseq-gene_symbol
Caption: various epigenetic and epitranscriptomic writer–reader–eraser proteins in an age- or sex-dependent manner across neurodevelopment (**Supplementary Table S6**)  Summary of age and sex specific changes in expression of DNA-RNA writer-reader-eraser proteins and histone variants  Click here for additional data file
Genes (137): ZBTB34, ZBTB47, DOT1L, H2AJ, PRDM16, ARID4B, PRDM12, ARID3C, BRD1, HDAC8, HHATL, ZBTB10, ZBTB17, SETD9, METTL24, YTHDC1, KDM4B, ALKBH5, KDM5B, TET3, YTHDF1, METTL8, KDM5A, YTHDF2, H1-0, METTL2A, SIRT6, PRMT9, SETD5, EP300, PRMT8, TET2, TSLIG1, ZBTB21, PRMT7, ZBTB5, PRDM15, HDAC10, HDAC3, KDM7A, PRDM11, ZBTB1, HHAT, BRD9, H3-3A, SETD1A, CHAT, HDAC2, BRD7, MBD3, SIRT1, ZBTB48, ZBTB6, METTL21A, METTL4, ZBTB44, H2AZ2, ALKBH4, SETDB1, PRDM5, ARID1B, ZBTB8B, ZBTB18, ARID3A, H2BC1, ZBTB26, ZBTB2, ARID1A, PRDM10, KDM8, H2AZ1, PRMT3, KDM3B, KDM2B, HDAC11, BRD8, ZBTB25, ALKBH8, KDM1B, SETD4, ZBTB38, PRMT1, SETBP1, JMJD1C, SET, BLTP3B, METTL16, YTHDF3, HAT1, ZBTB46, EZH2, HDAC4, SETD1B, UHRF2, HDAC9, ARID5B, KDM4A, KDM6A, METTL22, MBD4, MBD5, ZBTB49, CFAP300, ZBTB7C, ZBTB39, MACROH2A2, ZBTB8A, METTL15, ARID2, HDAC1, EEF1AKMT2, ZBTB43, PRDM8, PRDM4, H2AC20, METTL9, KDM1A, EEF1AKMT1, BRD3, ARID3B, TET1, SIRT5, JMJD8, SETD6, EZH1, SETD7, SIRT7, H3C13, DNMT1, METTL13, TMT1A, ZBTB16, SETD3, UHRF1, MBD2, DNMT3B, SETD2

Column: Table_6.XLSX-sex_1dph_RNAseq-gene_symbol
Genes (8): SETD9, SETBP1, YTHDC2, UHRF2, KDM4C, KDM5B, H2AZ1, ZBTB45

Column: Table_6.XLSX-sex_20_dph_RNAseq-gene_symbol
Genes (6): SETD9, ZBTB46, ARID4A, UHRF2, KDM4C, YTHDC2

Column: Table_6.XLSX-sex_65_dph_RNAseq-gene_symbol
Genes (5): SETD9, YTHDC2, SETBP1, UHRF2, KDM4C
